Paper: PMC9910385
Source: Rummagene, which extracts columns of genes from supplementary tables. Genes are given as human symbols even where the study used another organism, and not in the table's order.

Column: tvst-12-2-8.nxml--Candidates; tvst-12-2-8.nxml--Protein
Caption: English-language articles published between the years 2000 and 2022 that were associated with DR (**Table 5**)  Literature Validation of Target Proteins and Drugs Associated With DRRUNX2MMP-13BMP2LGALS3UCMATWIST1ESRRAPPARGC1ESR1CBFβNR3C1NKX3-2MSX2DLX5
Genes (13): BMP2, DLX5, ESR1, ESRRA, LGALS3, MMP13, MSX2, NKX3-2, NR3C1, PPARGC1A, RUNX2, TWIST1, UCMA

Column: tvst-12-2-8_s001.docx-0-Supplemental_Table_1_Top_loci_genetic_variations_associated_with_DR_based_on_UKBiobank_database_1
Caption: On the other hand, WGS genomic analysis revealed 41 total variants associated with DR (**Supplementary Table S1**)  Supplement 1
Genes (40): ACSS2, ADAM28, ALCAM, ANXA10, ARHGEF28, B3GNT9, CARD16, CLIP1, CPQ, DMGDH, DOCK5, EXTL3, GALNT2, GALNTL6, GALR1, HLA-DQB1, HNRNPU, IGSF21, ITFG1, KIFC1, KLF12, KRABD5, LARGE1, LINGO2, LY6E, MAF, MME, NME7, NRXN3, NYAP2, PHKB, SAE1, SHCBP1, ST18, TCF7L2, TRIM40, WDPCP, WDR88, XPA, ZC3H3
